Paper: PMC11208950
Source: Rummagene, which extracts columns of genes from supplementary tables. Genes are given as human symbols even where the study used another organism, and not in the table's order.

Column: mmc1.pdf-3-Unnamed_0; mmc1.pdf-4-Unnamed_0
Genes (9): ALK, BRAF, ERBB2, KRAS, MET, PIK3CA, RET, ROS1, TP53

Column: mmc1.pdf-5-Unnamed_0
Genes (12): BRAF, CSMD3, EGFR, FLG, KRAS, MUC16, ROS1, RYR2, TP53, TTN, USH2A, ZFHX4

Column: mmc1.pdf-27-TP53
Genes (12): CSMD3, FAT1, FLG, KRAS, LRP1B, MUC16, PTPRD, RYR2, SMARCA4, TTN, USH2A, ZFHX4
